Paper: PMC5948899
Source: Rummagene, which extracts columns of genes from supplementary tables. Genes are given as human symbols even where the study used another organism, and not in the table's order.

Column: 13287_2018_Article_884.nxml--Target_genes
Caption: Aliquots of more than **1**  List of primer sequences used in this studyGAPDHP0NGFR p75GFAPNGFBDNFCNTF
Genes (5): GAPDH, CNTF, GFAP, BDNF, NGF
